Paper: PMC9631206
Source: Rummagene, which extracts columns of genes from supplementary tables. Genes are given as human symbols even where the study used another organism, and not in the table's order.

Column: Table1.csv--Table_S1_The_drug_targeted_105_DEGs_in_GSE142255
Caption: Click here for additional data file
Genes (104): ABCA1 ACER3 ADAM9 ALPL ARG1 ASPH ATP6V1C1 ATP9A BCAT1 BCL2 BCL2A1 BIRC3 BTN3A1 CAMK4 CCL5 CCND2 CCR4 CCR7 CD3D CD4 CD40LG CD44 CD74 CEACAM1 CLEC4E CX3CR1 CYP1B1 DOCK4 DPP4 DSC2 EOMES ERAP2 ETS2 F5 FCER1G FGL2 FKBP5 FLVCR2 GADD45A GBP1 GRAP2 GRB10 GZMA GZMB HGF HLA-DMA HLA-DQA1 HLA-DRB1 HP HPGD HSPA8 IDI1 IFI6 IL1R1 IL1R2 IL1RAP IL2RB IL33R IL4R IL7R IRS2 ITGA4 ITGAM KIF1B KIF2A KLHL2 LDHB LEF1 LMAN1 LRG1 MAOA MAP2K6 MAPK14 MGAM MKNK1 MMP9 MYBL1 ORM1 ORM2 PDK4 PFKFB3 PGD PRKCH PRKCQ PYGL RASGRP1 RORA RPL18A RPS16 RPSA SERPINB1 SLAMF1 SLAMF7 SLC2A3 SLC38A1 SOCS3 SORT1 SRSF7 ST6GAL1 TLR2 TLR4 TUBB1 UGCG VNN1

Column: Table3.xlsx-Supplemental_Table_S3-Unnamed_3
Caption: Click here for additional data file
Genes (5): BTN3A1 CAMK4 GZMA LRG1 TLR4

Column: Table3.xlsx-Supplemental_Table_S3-Unnamed_4
Caption: Click here for additional data file
Genes (5): CCND2 CCR4 CYP1B1 GZMB MAP2K6

Column: Table3.xlsx-Supplemental_Table_S3-Unnamed_5
Caption: Click here for additional data file
Genes (5): CD4 CD40LG FKBP5 MYBL1 SORT1

Column: Table3.xlsx-Supplemental_Table_S3-Unnamed_6
Caption: Click here for additional data file
Genes (5): CD74 CLEC4E HSPA8 ORM1 RORA

Column: Table3.xlsx-Supplemental_Table_S3-Unnamed_7
Caption: Click here for additional data file
Genes (5): BIRC3 IL2RB IL4R MMP9 ORM2

Column: Table3.xlsx-Supplemental_Table_S3-Unnamed_8
Caption: Click here for additional data file
Genes (5): CCL5 IRS2 MAOA PDK4 PYGL

Column: fphar-13-1003479.nxml--Gene
Caption: used as an internal control. The primer sequences used in qRT-PCR are listed in **Table 2**  Primer sequence for the studyALTReverseASTIL-6VCAM-1ICAM-1CRPIL-10GAPDHβ-actin
Genes (6): CRP GAPDH GPT ICAM1 IL10 IL6
